Paper: PMC9860978
Gene lists read by software from the paper's tables and supplementary files (Rummagene). Names were converted to human gene symbols, whatever the organism studied; row order is not kept.

Column: microorganisms-11-00228.nxml--Serial_No
Caption: hits were prioritized as drug-like compounds based on the docking scores and RMSD values (**Table 3**)  CB-Dock scores and RMSD values of top 10 hit molecules obtained against LtPNCA target from virtual screening using Pharmit serverC1C2C3C4C5C6C7C8C9C10
Genes (8): C9 C2 C7 C4A C12orf57 C6 C5 C3
